Paper: PMC6750230
Source: Rummagene, which extracts columns of genes from supplementary tables. Genes are given as human symbols even where the study used another organism, and not in the table's order.

Column: NIHMS1523414-supplement-Sup_Tables.xlsx-Supplementary_Table_1-Supplementary_Table_1_A_list_of_Taqman_probes
Caption: followed by decreased expression on day 24 by qRT-PCR analysis (Supplementary Fig. 1d and **Supplementary Table 1**)
Genes (65): ACLY ACO2 ACTB ADM ALDOA ANKRD37 ASNSD1 BNIP3 BNIP3L CA9 CAD CDC14B CDCA4 CDKN1A CEACAM5 COXFA4 CS DCBLD1 DLAT DLST EGLN3 ELOC EPAS1 FH FZD2 FZD7 GAPDH GLS GLUD1 GMPS GSTO2 HOPX ID2 IDH3A ISCU KCTD11 KRT17 LIN28B LOX NDRG1 NDUFA11 NIT2 NKX2-1 OGDH P4HA1 P4HA2 PDHA1 PFAS RAC1 SDHA SDHAF2 SDHB SDHC SDHD SFTPC SLC1A4 SLC2A1 SLC2A3 SPRY4 TCEA3 UBC VEGFA VHL WNT4 WNT5A
